Paper: PMC11162501
Gene lists read by software from the paper's tables and supplementary files (Rummagene). Names were converted to human gene symbols, whatever the organism studied; row order is not kept.

Column: 41598_2024_Article_63837.nxml-Table_1-Gene_name
Genes (17): ITGB5, ISLR, P4HA2, SERPINA5, THBS2, ACP5, GBP1, COL11A1, CRABP2, MST1, FOLR2, QSOX1, GLB1, GLS, TNXB, IGFBP4, PROZ

Column: 41598_2024_Article_63837.nxml-Table_2-Gene_name
Genes (20): LAMP1, LSM8, CDA, RAB27B, KRAS, FEN1, GNAQ, CEACAM8, H1-2, PFAS, ENDOD1, FCN1, PGLYRP1, ARG1, IBSP, S100P, HMGB2, RNASE2, MYL4, PLPBP

Column: 41598_2024_Article_63837.nxml-Table_3-Gene_name
Genes (13): VWA5A, DYNC1LI2, PAPSS1, SPAG9, NOP56, QSOX1, UBA6, ACSL4, ISLR, P4HA2, PMM2, PLSCR1, AHCYL2

Column: 41598_2024_Article_63837.nxml-Table_4-Gene_name
Genes (19): AQP1, PPBP, HBQ1, EPX, LAMP1, FCN1, IGFBP1, LSM8, PLA2G2A, PKLR, TMOD1, ENDOD1, SMIM1, ARG1, CA3, RNASE2, MYL4, PZP, RAB27B

Column: 41598_2024_Article_63837.nxml-Table_5-Gene_name
Genes (13): DNAJC13, HCK, PLPBP, OAS1, FMNL1, PLSCR1, PTPRC, SERPINE2, PGLYRP1, GLA, DYSF, IFIT3, LUC7L3

Column: 41598_2024_Article_63837.nxml-Table_6-Gene_name
Genes (19): CDH13, IGF2, PARVB, PKLR, SERPINA5, PPBP, PLA2G2A, CD276, COPS5, HLA-DRB3, SNRPD3, TNXB, TMOD1, PZP, COPS8, CA3, PROZ, GSTT1, FN3K

Column: 41598_2024_63837_MOESM18_ESM.docx-1-Gene_Name
Genes (208): SERPINB1, DSTN, APOL1, TM9SF2, BDH2, CTTN, ITGA2B, LAMP1, HSPA1A, FKBP10, PITPNB, PALLD, CRTAC1, PGLYRP1, CD276, PKM, PLS3, PCOLCE, SERPINA4, DAB2, PLPBP, TF, RAP1B, FOLR2, LMF2, EFEMP1, COPE, CLEC11A, BCAT1, THY1, FCN1, CD5L, AKR1B1, HDLBP, PRG3, PF4, HNRNPR, GAPDH, CAVIN2, RAB27B, AP2M1, HLA-DRB3, S100P, TGFBI, SWAP70, SNX9, ANPEP, ISLR, EHD1, FETUB, MVP, CTSK, RPS6KA3, BST1, NME1, GPX7, PROZ, COL6A1, C8B, GNAQ, NAP1L1, RBX1, ERAP1, NUCLEOLIN, ITGB5, APOD, TNXB, MPO, NUCB1, C3, PSMA1, RPS11, A1BG, H1-2, UBE2M, LSM8, PKLR, MRC2, CD177, DCUN1D1, HPX, CCL18, RBP4, NOP58, CRABP2, IGFBP4, CORO1B, KRAS, EEA1, PAK2, CEACAM8, S100A9, CDK17, PFAS, SERPINA5, DBN1, AP2S1, GLS, LPP, TXNDC5, C8A, UBAC1, VAMP3, A2M, IBSP, GPX8, COL6A2, LCN2, COL5A1, RFESD, P4HA2, CD109, HMGB2, RTCB, GART, PCBP2, ARCN1, F12, MMP13, API5, AFM, AGT, HK3, COL3A1, ITIH3, UROD, RAB8B, PLOD3, CAPG, APOH, SERPINA7, KLKB1, SEC13, ME1, CPNE3, LGALSL, AIFM1, LANCL1, ARG1, ENDOD1, GSTM2, CLEC3B, ACP5, TPPP3, KNG1, GLB1, LDHB, PFKP, CFHR2, RNASE2, PSMA7, MAP4, GBP1, PPP1CB, LRRC59, OXSR1, MYOF, USP15, GSN, RALB, PDLIM5, PPP3CA, ADIPOQ, SRPRB, GPNMB, TUBA4A, EML5, EPB41L2, MST1, BOLA2, GC, VAPB, MYL4, APOB, FEN1, P4HA1, SPP2, ATP5F1D, KHDRBS1, THBS2, ITIH1, FBLN2, CAPN2, RTRAF, MLEC, RPIA, ALDH7A1, SEPTIN11, CFI, FH, CMBL, PICALM, CPB2, SNX6, COL6A3, CDA, QSOX1, SH3GLB2, CTBP1, LMAN1, RPL27, YWHAE, FBLN1, CFH, ANXA4, HCLS1, CRIP2, COL11A1

Column: 41598_2024_63837_MOESM18_ESM.docx-2-Gene_Name
Genes (567): TOMM70, GSN, EIF3E, LUM, UBE2V1, STT3A, COPB1, PPM1F, SCFD1, TF, ANXA11, ALDH1B1, AKAP9, CLIC1, HLA-DRA, MYO1F, HSP90AB1, MX2, EEA1, SEC24C, ATP6V1A, ENOPH1, CORO7, LMCD1, DDRGK1, RTN4, MAOA, LRPAP1, SUCLG2, PRMT1, RRBP1, NARS1, LMNA, SAMHD1, DYNC1LI2, EMILIN1, KCNAB2, ATP5MF, NDUFS2, LXN, MZB1, COL6A1, COL14A1, ARCN1, VAPB, UFL1, IGFBP4, DDX3X, FLII, PTPN6, MAP1S, CAPG, STAT3, PRDX6, PGM1, PLAA, CCL18, GNPDA1, CAPN2, AK1, IQGAP1, KARS1, C7, PGM3, HNRNPUL1, SARS1, HNMT, ABCE1, P4HA2, THEMIS2, GUSB, RAN, PAK2, CDC37, DOCK2, HK3, CYP27A1, FKBP4, PALLD, ANPEP, MTDH, CRABP2, CORO1C, TAP2, GSTM2, OAS2, CORO1B, NQO2, PPT1, NOP58, ACO2, FLNA, AHCYL2, SRM, RTCB, LUC7L3, EEF2, MGST1, UQCRC1, VPS4B, LONP1, PPP1CA, DYNC1I2, NDUFV1, THY1, ATP13A1, ARRB1, SKP1, FOLR2, CD163, DPYSL3, PYGB, FLNB, PTPN12, MESD, HM13, COL4A1, YWHAQ, MYOF, ITIH3, MYLK, ASAH1, ACAA1, VPS35, PMM2, PAPSS2, IGFALS, SEC13, LRRC59, XPO7, LDHA, SNX1, LDHB, CFH, ENO1, EIF3L, ARPC1B, TUBB3, EFEMP1, TXN, PRCP, PCK2, FBLN2, TM9SF2, OAS3, ATP6V1C1, BZW1, TGFBI, MPI, COL11A1, C1QA, GLUD1, XRCC5, COPB2, PTGDS, GBP2, GPNMB, TMED7, LRRC47, CAPZA2, TMOD3, MPST, PTGR1, REXO2, TXNDC5, SDHB, COMT, FKBP11, COPA, QSOX1, TM9SF4, CFHR2, EMILIN2, ITGB2, HPRT1, CMPK2, STOM, PAICS, CYB5R1, SOD2, ANXA6, SHMT2, PLSCR1, SERPINB9, RNF213, EZR, COL15A1, MST1, LYPLA2, WDR1, IDH1, MMP12, EIF3B, SRP54, SERPINB6, TNXB, CMA1, OAS1, CD209, CTSD, HARS1, EHD4, PSMB3, CTNNB1, EPRS1, RECQL, PLEC, CTHRC1, ARL8A, RACK1, PITRM1, KLC1, RALB, HCLS1, GIMAP1, VIM, HNRNPL, CNOT12, PPP1CB, STX12, ACO1, PDIA5, ACSL4, SND1, PCOLCE, LACTB, PML, UBE2I, CANX, TMED10, DNAJB11, UBA1, GLG1, OXSR1, ACP1, MBOAT7, IVD, P4HA1, SEC23A, NPLOC4, CNPY2, DSTN, SF3A1, CYC1, DDX39B, PREP, MANF, MAPK14, CSRP2, DNPEP, IFI16, KHDRBS1, PCMT1, PTPA, TIMP3, DAB2, TNC, EIF2S3, SWAP70, GNAI2, DCPS, ACTC1, NCLN, NDRG1, ATP6V1B2, TPP1, ATP2A2, CNBP, STRAP, ACTR2, HEXB, NCKAP1L, MRC1, EEF1A1, CTSB, FASN, APEX1, IBSP, ANKFY1, SERPINE2, ATP6V0D1, ALDH1L2, ALDH7A1, DDX5, MAP2K1, CSK, ACOT2, NID2, KYNU, CARHSP1, DNM2, ACP5, CBR1, SELENBP1, IQGAP2, CGGBP1, SEC11C, PITPNB, ATP6V0A1, STAT1, GART, AP2A2, MAPK1, HK1, SLC25A24, ABCF1, PRKAR1A, AIMP2, HDLBP, PRPF8, PGLYRP2, ALDH18A1, GALM, CTTN, AP2S1, GLA, NPEPPS, PHGDH, PAPSS1, TOLLIP, ECHDC1, TCIRG1, MOGS, TOM1, ADH1B, MXRA5, CDK17, ETF1, GYS1, COL5A1, RCN3, HSD17B4, TWF1, SDHA, MGST3, NNMT, QARS1, VPS26A, RPL12, ELMO1, ACOT9, ZC3HAV1, TES, NFKB1, COL6A3, AP2M1, GNAI3, GLS, CPA3, CAMK2D, COL4A2, RAB6A, NOP56, PPP5C, CTNND1, ME2, IGF2R, TXNL1, PRKAR2A, CLEC11A, SQSTM1, CCAR2, FKBP5, GANAB, FSCN1, PDLIM7, FKBP10, SULT1A3, SGPL1, AFM, SPAG9, DYNC1H1, TM9SF3, TARDBP, FLOT2, DNAJC13, DHX9, DDX6, AEBP1, SEC23B, YWHAE, TYMP, LTBP1, CTSK, TUFM, RPS3, KIF5B, PSMB6, NAPRT, HNRNPR, SEPTIN11, RPL30, HADHA, BCAT1, COPE, MAT2A, DYSF, APPL1, TMED5, COPG1, CTSH, SUCLG1, NSFL1C, TFG, EFEMP2, CLIC4, NT5C2, MVP, ATP1A1, FUCA1, ACBD3, RPN1, VDAC3, PRPF19, AHNAK, PGD, LSP1, ANXA4, MYH11, MICAL1, SRPRB, POGLUT3, GOT1, HSPB1, RARS1, THBS2, BSG, STEAP4, RHOA, AKR1A1, CRTAC1, NME1, SLC25A13, CPNE1, UCHL3, ACTL6A, ERAP1, GMPPB, SYNCRIP, CKB, SEC24D, ACADM, RAB11B, SNX6, KCTD12, SNRNP200, EIF3A, U2AF1, GALK1, CTSZ, TIMP1, XRCC6, ITGB5, WDFY1, UBA6, CORO1A, API5, LAP3, PDXK, VWA5A, GALNT1, NOMO2, EIF4A3, COL3A1, GZMK, ARPC2, LIMA1, EPB41L2, MARS1, SEPTIN6, AARS1, IARS1, CAST, KPNA6, BDH2, AIFM1, NME2, CLTC, CD14, ACADVL, ADAR, GCN1, MAP4, LAMB1, GJA1, F12, GLB1, FBLN5, VARS1, COL12A1, PDIA3, SIGLEC1, LMF2, UCHL1, GMPPA, ENTPD1, TPPP3, MMP13, AP2B1, RNPEP, ADD1, MSN, CUL3, MAPK3, PCBP2, PKM, AKR1B1, SNX9, PPP3CA, RANBP1, GBP1, ISLR, WASHC4, CISD1, GC, CKAP4, OGDH, DPYSL2, ZMPSTE24, CASP1, NANS, SCAMP2, MFAP2, MRC2, CAPZB, MLEC, TBCA, RPL10A, PTPRC, FBLN1, ACTR3, RAB10, G3BP1, LPP, SOD1, APBB1IP, SEPTIN7, PLS3, AP1M1, APOC2, EPB41L3, NAGK, PDHA1, NUBP2, DNAJC5, IFIT1, FBL, CRKL, DARS1, SRP68, KPNB1, RPA1, SEPTIN2, IMMT, ERO1A, STAT5A, GNB4, COL6A2, ME1, SEPTIN9, SF3A3, CNDP2, LMAN1, HCK, EEF1G, APEH, CARS1

Column: 41598_2024_63837_MOESM18_ESM.docx-3-Gene_Name
Genes (232): IFIT3, NID2, FLNA, SF3A1, CD276, GARS1, ACTA2, LTA4H, GMFG, DNAJC13, ANXA4, ARPC1B, GLB1, TAPBP, PZP, NCF2, PML, ATP2B4, CNPY2, EMILIN1, RPRD1B, PPP3CA, IFIT1, PSMD9, PPBP, PKM, OTUB1, NIBAN2, VPS4B, SEC31A, GM2A, ARHGDIB, SOD2, ESYT1, DNAJC5, GZMK, ATP2A3, GALK1, HMBS, FCGRT, IGF2, CA2, PDCD6, TAP2, MYO1F, PPT1, ACTG1, GNAI2, ATP13A1, VPS29, P4HA2, PLPBP, GCLC, GRN, CBR1, ACLY, TYMP, CRLF3, GPX1, NME2, MPST, PPP1CB, NFKB1, PLEC, HMOX1, HLA-DRB3, STEAP4, NDRG1, AIFM1, TNXB, PGD, UROD, MYOF, PARVB, TMOD1, SULT1A3, SERPINB1, PRKACA, ERLIN2, PFKL, NME1, VWA1, PDXK, TBCB, FOLR2, CD209, TGM2, HMGB2, SQSTM1, CTSA, RNH1, HCK, TUBA4A, PRKAR1A, UBE2N, AKAP9, HLA-B, AKAP12, IVD, HNRNPC, CAPZB, CA3, CNOT12, AKR1B1, OAS1, LUC7L3, ASAH1, RHOG, CTSZ, ANXA11, A2M, PRKAR2A, HK3, PAFAH1B1, SPTAN1, NANS, G3BP1, MPI, PLA2G2A, PPM1F, FBL, ME1, STAT1, AKR1C3, GMPPA, CLTC, RAB21, STAT3, MX2, FN3K, PKLR, ECPAS, RHOA, DNAJB11, NOP58, B2M, PTPN6, NSFL1C, ATG3, DOCK2, VPS35, MZB1, PSAP, MAPK1, TNS1, IBSP, WASHC4, PPP1CA, ANXA6, UBA1, SNRPD3, TBCA, CPNE3, PTGDS, SEC24C, TPSAB1, ARL8A, CDA, BST1, PSMF1, TXN, HSPG2, PTPRC, TPP1, CTSG, CGGBP1, APOC3, ATP6V0A1, COPS8, ALDH9A1, PSMB6, FASN, ALOX5, LXN, CTSS, EMILIN2, LMNB2, FBN1, H1-2, CDC42, COL15A1, PYCARD, GSTT1, SEC11C, PSMB5, HDGF, PLSCR1, RPS6KA3, GYS1, CTHRC1, UCHL3, SERPINA5, OSTF1, MAPK14, HSPA1A, RNPEP, DYSF, CRTAP, LMF2, TMED7, THEMIS2, GNA11, CTSD, FMNL1, SKP1, CA1, CPNE1, YWHAH, CST3, PROZ, IFI16, GLA, GNB2, HNMT, ADIPOQ, SOD1, NQO2, MYH10, ECHDC1, CDH13, SRI, RAB8B, SERPINE2, GFUS, COPS5, MYH9, COL2A1, PGLYRP1, CD14, GOT1, RAD23A, PPP2CA
